Paper: PMC8075977
Source: Rummagene, which extracts columns of genes from supplementary tables. Genes are given as human symbols even where the study used another organism, and not in the table's order.

Column: 41588_2019_559_MOESM3_ESM.xlsx-S3a_E_quad_cDNA_mapping-Unnamed_1
Caption: (ONT)), short-read (Illumina), Chicago28, Hi-C29 and optical mapping (Bionano Genomics (BNG)) data (Supplementary Table **1a,**)  Supplementary Tables 1–12
Genes (97): TPT1 TXNDC15 PHAX POLG GLCE ZEB2 GH1 DCLK1 EXOC7 SF3B1 ZNF326 CACNB4 CTNNB1 UCHL1 QKI TUBGCP2 RAB5A GPN1 EIF2S3 CAPRIN1 ECPAS EXOC1 TUBB2A DCTN2 DEGS1 TPR UMPS CPEB4 RBM12 ZFR KAT7 ITPR1 VPS13A HSPA8 YWHAZ CARMIL1 WAC TMEM205 GNAI2 SS18 LRRCC1 LYPLA1 RAP1GDS1 RALGAPB P4HB DCTN4 DDX5 SYAP1 UBQLN1 RBM5 MBP XPO1 PARN PDCD10 ENPP2 SEC62 BCCIP HSP90AA1 C9orf72 GPHN KLF6 IQSEC1 ISYNA1 STAU1 ARID4B KIF13A TUBG1 SUPT20H EPRS1 RPL12 NEFM BLTP1 CCNG1 RANGAP1 BPHL GAD2 AKR1A1 TCIRG1 PPP1R7 ASB6 TAX1BP1 SERPINB6 OMG EPB41L3 TOPORS ELMOD1 YIPF1 BCAS2 SH3PXD2A LDHB VPS26C ATRX AMPH MDN1 DYNC1H1 TSG101 NOSIP

Column: 41588_2019_559_MOESM3_ESM.xlsx-S6b_VG_genes-Unnamed_16
Caption: (ONT)), short-read (Illumina), Chicago28, Hi-C29 and optical mapping (Bionano Genomics (BNG)) data (Supplementary Table **1a,**)  Supplementary Tables 1–12
Genes (67): PLA2G5 GLIPR1 HGFAC C1S UTS2 LIPG TRIM41 HYAL2 MST1 NT5E C2 TFPI ACP2 PRSS2 F5 TMPRSS9 PLAU ENPP1 HYAL1 PLAT PAMR1 CKM KEL C1R SCPEP1 IGF2 NPPC PROZ CST3 TMPRSS2 C3 PLA2G2E ACP6 AMY2A PROC CP CFD IL4I1 CKB ST14 PLA2G1B BCHE PDGFB TPT1 VEGFA PRSS12 PHEX PXYLP1 NLGN3 CRISP2 CFI NGF PDGFA CKMT2 GLIPR2 PLBD1 F2 CKMT1A BDNF ADAM28 MASP2 VEGFC PLA2G12A CTRC LIPI CTSA LIPA

Column: 41588_2019_559_MOESM3_ESM.xlsx-S6b_VG_genes-Unnamed_18
Caption: (ONT)), short-read (Illumina), Chicago28, Hi-C29 and optical mapping (Bionano Genomics (BNG)) data (Supplementary Table **1a,**)  Supplementary Tables 1–12
Genes (68): PLA2G5 ACR CRISP2 GLIPR1 C1S PRSS2 C3 LIPA ACP2 CST3 CTRC TRIM41 PLAT PAMR1 KEL IGF2 TMPRSS9 TMPRSS13 DCPH1 TFPI CFI CKMT1A TMPRSS2 PDGFB ENPP1 PROZ HYAL2 NGF AMY2A PLA2G2E TPT1 NT5E ST14 PXYLP1 CP ACP6 C2 PLA2G1B VEGFC MASP2 PHEX PLAU MST1 CFD PROC PDGFA VEGFA HGFAC F5 CKB PLA2G10 C1R LIPG PLA2G12A PRSS12 BDNF PLBD1 ADAM28 CTSA NLGN3 F2 CKMT2 CKM GLIPR2 SCPEP1 BCHE HYAL1 LIPH
